Paper: PMC9207880
Source: Rummagene, which extracts columns of genes from supplementary tables. Genes are given as human symbols even where the study used another organism, and not in the table's order.

Column: 41580_2022_Article_498.nxml--Subunit
Caption: more than 1,600 (ref.81). The metazoan-specific Mediator subunits are commonly bound by TFs (Table **2**)  A representative set of mammalian Mediator subunits and transcription factors that bind themMED1MED14MED15MED17MED19MED23MED24MED25CDK8aMED12a
Genes (10): CDK8, MED1, MED12, MED14, MED15, MED17, MED19, MED23, MED24, MED25
